Paper: PMC6957854
Gene lists read by software from the paper's tables and supplementary files (Rummagene). Names were converted to human gene symbols, whatever the organism studied; row order is not kept.

Column: mmc1.docx-1-Supplementary_Table_S2_Real-time_PCR_primers_and_probe_numbers_for_gene_quantitation
Caption: Supplementary data 1
Genes (5): EPHB2 GAPDH LGR5 PCNA PLAC8
